Paper: PMC12207710
Source: Rummagene, which extracts columns of genes from supplementary tables. Genes are given as human symbols even where the study used another organism, and not in the table's order.

Column: JOCD-24-e70280.nxml-TABLE_2-Target
Genes (9): AKT1 EGFR IL6 JUN MMP9 MTOR TGFB1 TNF TP53
